Paper: PMC12199113
Gene lists read by software from the paper's tables and supplementary files (Rummagene). Names were converted to human gene symbols, whatever the organism studied; row order is not kept.

Column: BCP-91-2028-s001.docx-2-Protein_target; BCP-91-2028-s001.docx-5-Ileum_protein_target_abundance_pmol_g_of_mucosal_tissue
Genes (46): CES2, SULT2A1, ABCD3, CYP4F2, CYP1A2, CYP20A1, NAT2, CES1, SULT1E1, ABCD1, MGST1, UGT2B7, FMO3, EPHX2, MAOB, ABCB10, UGT2B17, AOX1, UGT2A3, ABCB8, UGT1A10, MGST2, ABCB7, CYP2D6, MGST3, EPHX1, CYP4F11, CYP4F12, CYP2C19, CYP2C18, SULT1A1, CYP51A1, ABCE1, NAT1, SULT1B1, CYP3A4, CYP3A5, TPMT, FMO5, TXN, SULT1A2, MAOA, ALPI, CYP2S1, UGT1A1, CYP27A1

Column: BCP-91-2028-s001.docx-6-Colon_protein_target_abundance_pmol_g_of_mucosal_tissue
Genes (35): UGT2B7, NAT1, MGST3, AOX1, ABCB7, EPHX2, SULT1E1, SULT2A1, CYP20A1, ABCB8, EPHX1, UGT2B17, TXN, SULT1B1, FMO5, ABCD3, UGT1A10, CYP4F2, ABCE1, CYP51A1, CES1, UGT2A3, CYP4F12, CYP2S1, SULT1A2, CES2, CYP1A2, MGST2, CYP27A1, MAOA, TPMT, FMO3, MAOB, MGST1, SULT1A1
